Paper: PMC7201645
Gene lists read by software from the paper's tables and supplementary files (Rummagene). Names were converted to human gene symbols, whatever the organism studied; row order is not kept.

Column: 13046_2020_1578_MOESM9_ESM.docx-0-Gene
Caption: Taq (TaKaRa) was used for qRT-PCR. The primers used for qRT-PCR as described in **Supplementary Table S3**  Additional file 9: Table S3. Primer sequences for qRT-PCR (5′ to 3′)
Genes (6): CDK2, GAPDH, GLYR1, NANOG, PROM1, TCEAL1
